Paper: PMC3275574
Gene lists read by software from the paper's tables and supplementary files (Rummagene). Names were converted to human gene symbols, whatever the organism studied; row order is not kept.

Column: pone.0031053.s005.xls-TableS1_MEFgenes-humanSym
Caption: 136 (38.6%) are up regulated and 216 (61.4%) are down regulated by PTEN re-expression. **Table S1**  List of PTEN immediately controlled genes in MEFs. (XLS)  Click here for additional data file
Genes (323): RSPO2, VCL, OLFML2B, CSF2, CAVIN2, FADS2, COL1A1, ARC, DBP, ADAMTS1, MSN, KLHL24, FST, COA5, NDRG1, SOCS2, CHAC1, TAGLN, GCK, SIGMAR1, GADD45B, VIT, MGARP, KDELR3, GSTA4, SLC6A9, SMOC2, ENPEP, TM7SF2, DUSP2, NOTCH3, GSTA3, TSLP, MSLN, ZNF703, COL4A2, STOM, RBP1, STBD1, TGFBR3, RSBN1, ERRFI1, EPS8, ADM, PLOD2, H1-2, HAS2, TCIM, CYP7B1, CSF3, LDHB, SLCO3A1, ARHGEF2, GLCE, COL4A1, CYSTM1, FEZ1, POLR3C, PKP2, ACAT2, GMFB, PPBP, SOAT2, RHOB, DUSP6, TLR2, ITGB7, AP3M1, MSMO1, AQP1, CCL5, GSTA2, UAP1L1, SCHIP1, LAMB3, SKIL, MYL9, MVD, RP2, HSPA1B, ATOH8, PTX3, MTM1, RLIG1, ATRX, CCN1, RRAD, PLK2, ABCC3, DNASE1, ASB5, SAA1, INHBA, SLC19A2, NFKBIA, GPC4, BID, AMOTL2, PDK4, IRX3, HILPDA, ATP13A3, COL5A1, TNC, JUN, PIM2, PDE4B, TNNT2, RAB31, CSN3, NQO2, HBS1L, CDKN2A, COL6A3, ITGB2, CX3CL1, CTH, ZFHX3, COL5A2, CLPB, WARS1, NR4A1, CACNA1G, COL3A1, SGK1, FCN1, DUSP1, ABI3BP, GADD45A, GNPDA2, PCK2, HSPA1A, PTGS2, TWIST1, RO60, PF4, LMCD1, FGF7, NCOA4, IL6, CEBPD, UFSP1, G6PD, KLF2, AREG, TRIM35, SERPINE1, ISLR, GRB10, CDH17, ATF3, COL6A1, NID2, HCAR2, ZFYVE26, ORM1, TMEM45A, SMN1, MFHAS1, GJB4, HS6ST2, SLC22A23, RNF13, DCXR, SIPA1L2, NOL11, ALDH3A1, PALLD, CTBS, COL6A2, TSPYL1, LOXL2, IRX5, CD68, IL33, CDSN, H4C9, CREB3L2, OSR1, TGFB2, THBS1, HIGD1A, AHR, ARRB1, ANGPTL6, CAVIN1, COL1A2, CRLF1, SERPINE2, SERINC3, FHL2, STEAP4, P4HA2, LYZ, SCD, FDFT1, IL1R1, DENND11, GATC, SEMA3C, ATF5, NPR3, PTN, NUDCD1, FADS3, DUSP18, TCEA1, DCN, TARDBP, P2RX3, UBE2J2, SLC1A5, CA12, NOS2, NUP54, CYP39A1, RNF19B, AGT, C1GALT1, TRIB3, RAC3, PTGER4, POSTN, HBEGF, BTG2, EGR2, HDDC2, PLOD1, PMAIP1, LTBP2, CLU, PC, NGF, CYP2F1, HLA-C, CA6, SUOX, HP, CXCL12, NSDHL, PMEPA1, GADD45G, CCN2, NAB2, ASNS, RIPOR1, RNASE4, BLOC1S6, GSTT1, RAMP2, SOX11, DNAJB1, AIF1L, SLC6A17, GDF15, SEMA5A, EGLN1, CHI3L1, SEL1L, PHLDA1, TIMP3, EGR1, SLC7A11, IAPP, ACKR3, CXCL2, SMTN, MGP, LMO7, FOS, AVIL, C3, SPRR1A, NREP, SGPL1, IDE, USP22, TXNRD1, PRMT1, AK3, LOX, FOXC2, CSRP2, RAB18, CCL3, CD53, PSPH, MMP3, DRAM1, F3, PGAM2, CYB5R1, GRB14, MMACHC, BCAR3, PHF10, CD248, MAOA, ADGRG1, MRGPRF, EREG, CALML4, RCAN1, IL33R, MT2A, CDH11, UBE2G2, RAB6B, COLEC12, JUNB, CCN4, DDIT4, SRF, EFNA4, HIPK3, VASN, FHL1, IER3, IDI1, TBX18, BAG3, CXCL6, OTUB2
